Paper: PMC8832951
Source: Rummagene, which extracts columns of genes from supplementary tables. Genes are given as human symbols even where the study used another organism, and not in the table's order.

Column: mmc2.csv--Gene_Symbol
Caption: gene transcripts were upregulated and 676 were downmodulated in ICU patients compared to asymptomatic (**Table S1**)  Table S1All differentally expressed transcripts at p<0.05
Genes (869): ZFP36L2, NUP107, VSIG10L, RFPL4A, TMCO4, NOP56, LOC107985043, PYROXD1, DYRK3, F3, GALNT3, VPS37D, ZNF589, RPL28, ARFGAP2, ZNF165, KRABD4, CDC20B, CDK8, CCBE1, FCRL5, IER3IP1, TMEM141, SEZ6L2, ADAMTS19, KLF3, LRBA, SPMIP1, EMILIN2, PRSS38, NMB, ENTREP2, CCT7, MRPL51, LINGO2, EML4, PRDM5, STK35, NDEL1, WASF2, GCSH, KRABD3, NGLY1, ITGB3, TMCO6, CCNE1, PTPRM, PLEKHA6, FOXI3, INAFM1, COX19, HMGCLL1, PGLYRP3, C10orf88, RBBP8, BUD31, MYL2, DDX18, FBXO45, MANF, MIMS1, ZNF226, NUDT9, ZSWIM8, KRT14, SMAP2, NALCN, POTEE, VASH1, MANEA, CACYBP, CD36, SRPX2, SCML1, SIGMAR1, TLK1, TLX3, TNNT1, KCNAB1, HACL1, CDRT15L2, ARHGAP36, SPO11, TACC3, PLEKHF1, LRCOL1, ARL6IP6, ZDHHC7, SPRED3, UBE2I, NOSTRIN, AGL, LCMT2, PRPS2, NELL2, DNAJB13, TET3, PANX2, C1orf35, RCVRN, C20orf204, LOC107985915, RRAGB, GFY, CMTM6, RPP25, RAB5B, SCYL3, PRRC1, AFF1, IDI1, PKP2, DLX3, MARCKSL1, TUBB8B, KIFBP, UBE4B, C20orf173, OR52N2, PARL, IGFBPL1, UTY, CTDSP2, PLEKHG3, HSPB1, ARFGAP3, PCDH7, TMEM170B, TMPRSS11A, XRCC5, YTHDF2, TEK, MRPS35, FGF10, DDX3Y, TRAF3IP3, CAPN13, NPY4R, STXBP5L, DCTN6, DYNC1LI1, RTN2, STXBP6, PAQR8, LPIN3, RPL10, YES1, NDUFB1, ZSCAN20, YPEL1, SLC30A1, AMMECR1L, PPP1R15B, MAGOH, SNX10, RNF216, H2BC18, ZNF668, STRN, INPP5E, VSTM2L, UBXN2B, NPNT, PM20D2, RPRD1B, KCNMB4, ZNF726, AARD, GABRR2, MOCS3, PPAT, SLC25A53, EIF2S2, GJC2, NR4A2, UBE2K, ALDH2, MEI1, PRKG2, TASOR, B3GAT3, PUF60, OCRL, NDUFA12, SLC26A2, HIKESHI, STRA8, TMX4, ELOVL3, RNF207, AVPI1, ACP3, PVALEF, CXCL8, TMED2, AFG2A, PABPC4, ZNF586, TBC1D23, TC2N, CSK, CNIH2, TBC1D2B, NEMP1, LAMP5, SRSF10, COX18, PSD, PHF13, CAGE1, CFH, QNG1, GARRE1, ADD1, MICU2, ZNG1B, HEY2, ECM1, NOX4, BDNF, ZNF600, ZNF574, FAM162B, CREBRF, SLC35A3, FAM110D, FAM168A, NDUFAF3, SRSF3, C3orf49, NFKBID, UPF2, SLC9A4, THOC3, CREB1, DMAC2, ZFAND4, ZNF569, C8orf82, SLC30A6, ZFAND1, CFAP58, RAD51AP1, CCDC34, GINS1, CA1, CST2, FOXQ1, BBS9, NCAPG, TNFRSF11B, PYROXD2, ALS2CL, TMEM139, IRF2BP1, UBQLN2, NIPAL3, WDR36, DNAJA1, BCO2, HNRNPU, FAH, MAPRE2, TRIM49, COX7B2, MYO5C, PKIG, EOLA1, NDC80, SMIM20, SRGN, UCP1, MESD, LSG1, HMGN1, CYLC2, TRAFD1, SKI, ATP8B3, ZFP1, THEM6, TNNI3, SEMA4B, OIT3, RACGAP1, OTULIN, C15orf40, DDX19B, GPR62, VPS39, NUCB2, HMX2, CARF, TCP1, EPPK1, PLEKHF2, YBEY, DNALI1, AKAIN1, BAG4, CDK13, KRT24, ETS2, CYB561A3, YWHAH, DGKK, APOBEC3F, TMEM214, AHR, SYP, JAG1, RNASE11, ZFR, KCNJ1, ACE, GLYATL3, DOK2, PGBD4, RB1, NRXN1, TYW3, MACO1, OBP2A, CLRN2, MTRF1, AMH, PATE3, PDCD2, KCNAB3, MOSPD2, SYNGR4, IVL, CDIPT, AGO3, BPIFC, ATP1B3, SSH2, LGALS9B, RAB10, OPRD1, CARD14, VWA1, FBXL15, RIIAD1, SPATA24, NOL10, HGD, SRSF8, ASPG, MAFB, SCUBE3, ZBP1, KIF5B, OBI1, KERA, DBX1, ZFYVE27, HOXA3, IL17RC, PDCL2, MAP10, ETV3L, MICA, FNDC4, PRKACB, EGLN3, SACM1L, GUCA2B, GPR160, TICRR, FIZ1, CCNG1, CYP4F11, TEX35, ZNF484, ZFP69B, SLC26A4, HCN2, PNPO, CENPB, TRPC4AP, POU1F1, NRG3, CAPS2, TUT1, MAP3K7CL, LIX1L, EML5, PDCL, ZSCAN5C, NUP37, CRY1, F2, EVX2, NYAP1, TMEM147, FSCN1, SDS, MOGAT2, BTBD2, EIF4G1, SLFN12, DNMBP, RIC1, ING4, GNB4, DTL, FN3KRP, SLC25A38, P4HA1, TBX21, CATSPER3, STAC2, CLPSL1, ZMPSTE24, SNX22, TOX4, S1PR3, DEFB116, PDCD6IP, C8orf89, CLEC18C, TXLNB, GABBR2, KLK11, PPDPF, SNRNP48, PLAC8L1, SRPK2, TBX18, PARG, NWD2, LOXL1, TTC31, EMX1, MBLAC1, HINT2, CHEK2, DCLRE1C, DR1, SBSPON, MBTD1, DPT, DNAH11, NOLC1, MYB, SLITRK3, STRADB, IL13RA2, RASSF10, TMEM45A, FANCC, TRIM49B, POLR3D, PRIMPOL, BEX3, CYC1, CENPU, MRE11, PARP15, ELMOD2, HCST, PTCH2, ZHX2, GLG1, ACADM, MCM10, UBE2D2, PKMYT1, STARD3NL, KHNYN, RRM2B, ZNF772, MRPL52, ZNF593, PYGM, CIB1, FHOD1, RPA2, VWA2, POFUT3, MZB1, MFGE8, AQP4, RPL22L1, GABRB1, GPR156, NHSL1, SPATA2, FTH1, ETFRF1, LEP, HOXC11, CYP2S1, TMEM190, LTBP1, NEUROD6, SPR, SLC48A1, PTGFR, NAT2, ZNF615, ENTPD4, FSD2, PIRT, PRPF38A, IL6R, GALNT1, DIO1, ENTR1, BARHL1, NECTIN3, FABP7, P2RY4, ACSBG1, RGS14, PFN2, MT-ND4, APBB2, AKIRIN2, ARL5B, MAP3K7, RNF40, BAG2, C1orf159, MUC8, F10, STT3B, ATG5, VEGFC, PRRX2, COX14, RDH10, PIAS1, DHRS12, SELP, WWP2, HNRNPDL, MGARP, IRAK1BP1, PBK, CLEC4D, SIM2, FAM209B, IREB2, ENTPD7, CYP1A1, APOBEC1, EGFL6, TFAP2D, NRP2, TMEM25, SP7, TAF4B, COL4A5, PYM1, GBP4, RTCA, TMEM121B, KCNIP2, ABHD4, CLDN6, FAM89B, ZFP28, FIRRM, PAOX, CERS5, SCAI, NUDT18, NCALD, TEDC2, AMD1, TRIM49D1, ATP1A4, EIF3C, ZNF540, SAXO2, JUND, ADAMTS4, MORC2, ADAM18, TBC1D1, CD96, CLDN4, PEAK3, ANKRD34B, DYNAP, GLYAT, ZMAT5, EIF5, TSEN2, PARVG, CYP2R1, TPX2, PAQR3, JPT2, ROM1, SESN1, HRK, HOXB8, SAMD7, ZNF33B, PATE1, BBS4, PSEN2, NDUFAF8, STIM2, PRDX2, NR1I2, ZFC3H1, ESRRB, MMP12, ESR2, CD274, MLLT11, TANC2, NRN1, SH3GLB1, PDK4, PLCE1, NDUFA3, SPAG6, CCDC191, FOXA2, RPL9, ZNF878, TSLP, CLBA1, IDH3G, COQ10B, PIK3IP1, CILK1, DTYMK, RPF1, LOC389831, KLHL18, ARL4C, RBM18, SCARB2, DNAJC10, LOC105373989, MAFA, L1CAM, UFSP1, CCN3, DEPDC4, PRKDC, DCXR, NCKAP5L, NYNRIN, CPOX, RNASEH2B, PNPLA8, TK2, CNRIP1, KLHL2, ANKRD22, LRRC23, RSL1D1, CAMK2D, NAGA, SPAG4, PRDM6, CEP63, CATSPER2, GSDME, SLC25A4, PRPF4, LRTM3, HMGCS1, MPL, ITPA, SYCE2, UPK3B, SYCE3, SHISA3, MRPL39, NOL9, NMT1, TMEM41B, ADGRE5, LRCH2, NDST2, IRAK2, MTRES1, ZNF562, ZNF12, FBXO39, CDK1, TNFAIP2, OR7A10, ZNF576, TJP1, DHODH, PAQR7, CALCB, STAG3, SPATA1, STYK1, TPMT, PLA1A, NXPE2, TWF2, ANKRD18B, CA5A, C12orf60, SCP2, CD2BP2, PNPLA4, PTAFR, ZNF425, ADAMTS8, POLR3C, GPR153, VCAN, PATJ, TMPRSS7, TMEM158, P2RY1, GTF3C5, SNTG1, ARHGEF9, CYB5A, GRB7, CLDN15, ARHGAP40, PTPN7, KHDC1L, ETV2, ARF3, CREBBP, TTC24, IL11RA, RETREG3, ERO1A, PCMTD1, TUBA3E, CERKL, SOAT1, TMPRSS15, UROD, TRIM56, ZIC3, CD34, PNMA6A, SORL1, PRCP, CCT3, TMEM33, MTCH1, CD1E, ATP1A2, DIMT1, OR2B11, SLC25A14, FZD10, LEKR1, HDAC1, USP50, MDGA1, FARS2, MYT1, DNAAF2, PROZ, C11orf21, CNR2, LOC102724197, C4orf17, FXN, NSUN7, SLC5A1, SLC25A51, ASIC1, MRPS31, CCDC39, GPRC5B, BAIAP2L2, SBK3, CLDN18, THBD, PPIF, GARIN5B, KRTCAP3, PPM1F, JUN, MT1F, DPPA4, ZNF687, ATG2B, ZNF547, YIPF1, TRNP1, CSTPP1, KNOP1, CRABP2, ZBTB3, ESYT2, NRDC, CIITA, APPBP2, MGST2, DCUN1D2, HNRNPC, DPP9, LGALS3BP, RLIG1, FBXO28, ZIC1, GPR25, OR10G4, ANXA13, RAD23B, UNC93B1, SF3B2, SEC24D, ZCCHC2, RANBP3, AKNAD1, AK4, IFT52, ANKRD29, NBAS, NDUFAB1, CYYR1, HES3, SDHAF3, NRROS, SRRM1, TMC7, IL37, ZKSCAN8, TDP2, CHPF2, SLK, PDGFRA, ZDHHC4, ACSL1, DUOXA2, KLHL25, MUCL1, SEC61B, SOCS3, ATP6V1E1, ABCD1, DENND1B, TBX6, WDR7, APOE, ASB16, PERM1, NUF2, SFPQ, DPP8, METTL16, MLXIP, ISL2, TBC1D9B, PYCR1, C20orf96, TMEM260, DGKG, KCNN4, IMMP1L, TIA1, URI1, BPHL, KDF1, APMAP, GLP2R
